Gene lists read by software from the paper's tables and supplementary files (Rummagene). Names were converted to human gene symbols, whatever the organism studied; row order is not kept.

Genes (5): CES1 CES2 CES3 CES4A CES5A
Column: 1471-2148-8-54.nxml--CES
Caption: The open reading frame of the full-length cDNA (GenBank: EU0**1**)  Carboxylesterase (CES) Genes and Enzymes ExaminedLineageCES1CES2CES3CES6CES7CES

Paper: PMC2266714
